Paper: PMC4964128
Source: Rummagene, which extracts columns of genes from supplementary tables. Genes are given as human symbols even where the study used another organism, and not in the table's order.

Column: jcav07p1441.nxml--Genes
Caption: methylations, have potential clinical utility for detection/diagnosis, chemotherapy response and prognosis in OC [Table **2**]  Selected genes with promotor hypermethylation and their clinical correlations in ovarian carcinomasRASSF1ABRCA1APCMGMThMLH1HOXA9OPCMLSFRP-1, -2, -4, -5FZD4, DVL1, NFATC3, ROCK1, LRP5, AXIN1, and NKD1FBXO32HOXA11FANCF
Genes (10): FBXO32, MGMT, HOXA11, OPCML, RASSF1, APC, FANCF, BRCA1, HOXA9, MLH1
